Paper: PMC10244165
Gene lists read by software from the paper's tables and supplementary files (Rummagene). Names were converted to human gene symbols, whatever the organism studied; row order is not kept.

Column: 41375_2023_1906_MOESM2_ESM.pdf-4-TERC
Caption: from bone marrow (BM) or peripheral blood (PB) using 6-FAM-labeled primers designed on exons **1**  Supplemental tables
Genes (15): TERT TET2 TNFAIP3 TNFRSF14 TP53 TYK2 U2AF1 UBA1 UBTF VAV1 VHL WT1 XPO1 ZBTB7A ZRSR2

Column: 41375_2023_1906_MOESM2_ESM.pdf-8-Gene
Caption: from bone marrow (BM) or peripheral blood (PB) using 6-FAM-labeled primers designed on exons **1**  Supplemental tables
Genes (11): ARMCX2 CMYA5 CNGA4 DIP2A FLT3 GH2 GOLGA6L2 IARS2 UBTF WT1 ZFP28
